Paper: PMC13500832
Source: Rummagene, which extracts columns of genes from supplementary tables. Genes are given as human symbols even where the study used another organism, and not in the table's order.

Column: 41419_2026_8994_MOESM3_ESM.xlsx-Data_S1-Unnamed_1
Genes (42): PDK2, HSD17B8, YPEL5, GRN, PARVA, LZTFL1, ALDH6A1, STAT2, GNS, MACROD1, ABHD14B, TKFC, SUMF2, MAGED2, DPH1, S100A1, HEXA, ADGRG6, EXOC1, PTPN6, DDR2, LAMB2, CREG1, PBXIP1, GSDME, PALM, RAD50, NPC2, EXOC4, APOE, MVP, LAMP2, LTA4H, TP53I3, TPP1, CUL4B, LANCL1, IFT27, SMIM1, HMGCL, SENP8, PDCD4
